Paper: PMC6404304
Source: Rummagene, which extracts columns of genes from supplementary tables. Genes are given as human symbols even where the study used another organism, and not in the table's order.

Column: 12885_2019_5411_MOESM7_ESM.xlsx-Tabelle1-Supplemental_Table_5_List_of_genes_that_were_hypomethylated_after_combined_CX-4945_and_DEC_incubation_FC_0_25_compared_to_controls
Caption: signaling proteins genome-wide methylome analysis was performed. Compared to controls DEC reduced methylation of 15**7**  Table S6. List of genes that were hypomethylated after combined CX-4945 and DEC incubation (FC<0.25) compared to controls. (XLSX 48 kb)
Genes (1159): AAAS, AACS, ABCA7, ABCE1, ABCF1, ABCF2, ABHD15, ABT1, ACACA, ACAD10, ACAD9, ACAT2, ACBD7, ACCS, ACKR3, ACO2, ACOT11, ACOT7, ACTG1, ACTR3, ACVR2A, ACY3, ADK, ADPRM, ADSS2, AEN, AFF1, AFG3L2, AGBL5, AGL, AGPAT1, AHDC1, AKAP12, AKAP9, AKIRIN2, AKR7A2, AKT3, ALG11, ALG5, ALG8, ALKBH4, ALKBH5, ALS2CL, AMDHD1, ANAPC4, ANKRD11, ANKRD16, ANKRD26, ANKRD34A, ANKRD36, ANKRD36B, ANKRD37, ANKRD42, ANP32A, ANXA11, ANXA5, AP2A2, AP2B1, AP2M1, APAF1, ARCN1, ARF4, ARFGAP1, ARFGAP2, ARHGAP10, ARHGAP11B, ARHGAP26, ARIH2, ARL5A, ARL8B, ARMC2, ARPC1A, ARPC1B, ARPC2, ARRDC2, ARSA, ASAH1, ASAP2, ASB1, ASNS, ATAD3A, ATF6, ATP11B, ATP5IF1, ATP5MJ, ATP5PB, ATP5PF, ATP6V1H, ATP8A1, ATP8B2, ATPAF2, ATRN, ATXN10, AURKA, AUTS2, B3GALNT2, B3GAT3, B4GALT1, BABAM1, BACC1, BACH2, BAG5, BAHCC1, BANF1, BAZ2A, BBIP1, BCAP29, BCAR3, BCL2L11, BCL2L13, BCL6, BET1, BLMH, BLOC1S2, BLOC1S4, BMP4, BOD1, BOLA3, BRD2, BRD8, BTG3, BUD13, BZW2, C11orf71, C11orf91, C16orf46, C18orf21, C18orf54, C19orf12, C1QL1, C2CD2L, C2CD5, C2orf68, C5orf24, C6orf136, CACUL1, CACYBP, CALM1, CALM3, CALY, CAMK2D, CAMK4, CAP1, CAPN7, CARMIL1, CBFB, CBR4, CCDC102A, CCDC102B, CCDC12, CCDC126, CCDC137, CCDC25, CCDC42, CCDC60, CCDC88C, CCHCR1, CCL28, CCT3, CCT8, CCZ1B, CD63, CD83, CDC26, CDC42EP3, CDH3, CDK16, CDK2AP2, CDK4, CDK5RAP3, CDKN2D, CDV3, CELSR1, CEP164, CEP41, CEP44, CEP63, CEP68, CEP83, CEP85L, CERS5, CERS6, CETN3, CFAP298, CFAP43, CGGBP1, CHAC1, CHD7, CHMP5, CHST11, CHTOP, CHURC1, CIC, CILK1, CIRBP, CLASP1, CLCN6, CLDN15, CLMN, CLTA, CLU, CNOT4, CNTD1, CNTN5, COA6, COG1, COMMD5, COMMD9, COP1, COPS5, COPS6, COQ10B, COX20, CPSF4, CREM, CRKL, CRLF1, CRTC2, CSAD, CSMD3, CSNK1G1, CSNK2A2, CTCF, CTDSP1, CTDSPL2, CTH, CTNNBIP1, CUL5, CUL7, CXCR4, CYB561A3, CYP2R1, D2HGDH, DAAM1, DACT3, DARS1, DBN1, DCP1B, DCTN4, DCTN6, DCUN1D3, DDAH2, DDN, DDR1, DDX49, DDX6, DENND1B, DENND2B, DENND3, DEPDC1B, DESI2, DFFA, DHX16, DLG4, DMAC2L, DNAJA1, DNAJA2, DNAJC2, DNAJC30, DNAL1, DOCK10, DOLK, DOP1A, DPEP2, DPM3, DPYSL3, DRAM1, DRAM2, DRAP1, DRC3, DSTYK, DUSP18, DXO, DYNC1I2, DYNLL1, E2F3, EAF1, EBPL, ECH1, ECI2, EFCAB5, EFCAB6, EFR3B, EHD1, EHMT2, EIF1AD, EIF4EBP1, EIF4H, ELAC2, ELMOD2, ELOVL1, ELOVL5, ELP5, EMB, EMC4, EME1, EMP3, ENOPH1, ENSA, EOGT, EPB41, EPB41L2, EPB41L5, EPDR1, EPHB2, EPHB3, EPOP, ERCC2, ERCC4, ERG28, ERICH6, ESD, ESYT2, ETAA1, ETNK2, ETV1, EXO5, EXOC3, EXOC6, EXT2, EZH2, EZR, FADS2, FAF1, FAM110D, FAM133B, FAM241A, FAM53B, FAM76A, FAM76B, FANCD2, FANCG, FASTK, FBL, FBN2, FBXO11, FBXO31, FBXO38, FDFT1, FDPS, FERMT2, FES, FGFRL1, FHIP1B, FIGNL1, FITM2, FIZ1, FKBP5, FKTN, FLI1, FLII, FLOT1, FLYWCH2, FN3KRP, FNTB, FOSL1, FOXD2, FRA10AC1, FSIP1, FZD5, FZD9, G3BP1, G3BP2, GAA, GABARAP, GABARAPL1, GALC, GALE, GAMT, GATAD1, GATAD2B, GBE1, GCC2, GFER, GFOD1, GFOD2, GGA1, GLI1, GLI3, GLRX3, GLS, GLYR1, GMNN, GMPR2, GMPS, GNA12, GNAI3, GNAL, GNB2, GNL2, GON7, GPATCH4, GPD1L, GPHRB, GPN1, GPSM3, GRHPR, GRWD1, GSE1, GSR, GSTCD, GTF2I, H2BC11, H3-3B, H3C11, H4C2, H4C6, H6PD, HDAC7, HDGFL3, HDHD2, HEATR5A, HECTD4, HELLS, HELQ, HELZ2, HENMT1, HERPUD2, HES1, HIC1, HIGD1A, HLA-B, HLA-DPA1, HLA-F, HMMR, HNRNPA1L2, HNRNPD, HNRNPDL, HNRNPF, HNRNPK, HNRNPU, HOXA10, HROB, HS1BP3, HS3ST5, HSDL1, HSDL2, HSP90AB1, HSPA5, HSPA6, ICAM1, ICMT, IFNGR2, IFRD1, IFT140, IGF1R, IGFBP7, IKZF1, ILF3, ILK, INCA1, INO80E, INPP5A, INTS1, INTS8, IPO13, IRAK3, IRF1, ISOC1, ITGA2, ITM2B, ITPK1, ITPKB, JADE2, JDP2, JMJD4, JMJD8, JUN, KATNAL1, KBTBD8, KCNC4, KCTD15, KCTD6, KDM2B, KDM3A, KDM4C, KDM5C, KHDC1, KIAA1586, KIF13A, KIF20B, KIF23, KISS1, KIZ, KLHL12, KLHL25, KRABD5, KRIT1, LAMP5, LANCL1, LAPTM4A, LARP1, LDB1, LDHA, LDHB, LEO1, LHPP, LIN54, LMBR1, LMO4, LONRF1, LOXL3, LRBA, LRIG1, LRIG2, LRP5, LRP6, LRR1, LRRC20, LRRC32, LRRC57, LRRC8D, LRTOMT, LUC7L, LUC7L3, LY6G5C, MAD1L1, MAF, MAGI2, MAGOH, MAP1S, MAP2K4, MAP2K7, MAP3K5, MAP3K8, MAP4K4, MAPK1, MAPK6, MAPK8, MAPK8IP1, MAPK8IP3, MAPRE1, MARVELD1, MATCAP1, MAU2, MAX, MBNL1, MBOAT2, MBOAT7, MCCC1, MCM6, MCOLN2, MDH1B, MED15, MEGF9, MEIS1, MELK, MELTF, METTL22, METTL25B, METTL2A, MGAT1, MGME1, MICA, MICALL1, MKI67, MKRN1, MLXIP, MMAB, MMP16, MOB4, MPC1, MPV17L2, MRC2, MRNIP, MRPL10, MRPL3, MRPL34, MRPL35, MRPL50, MRPS18B, MRPS24, MRTFA, MSH5, MSI2, MST1, MTA2, MTG2, MTHFR, MTMR9, MTNAP1, MTOR, MTPAP, MTRF1L, MTRFR, MTRR, MVB12A, MVD, MXD1, MYBL2, MYL6, MYLIP, NAA20, NAA25, NAA60, NACA, NANP, NBN, NCAPD3, NCAPG, NCAPG2, NDC80, NDE1, NDRG3, NDUFA7, NDUFB10, NDUFS6, NEDD4, NEK1, NEK11, NEK3, NEK8, NEK9, NELFB, NELFE, NEMP1, NES, NET1, NEU3, NFU1, NHLRC2, NIP7, NIPA1, NMT2, NOL11, NOM1, NPC2, NPM3, NPPA, NRF1, NRXN2, NSFL1C, NTHL1, NUBP1, NUCB1, NUDT1, NUDT16L1, NUDT18, NUF2, NUMB, NUP153, NUP43, NUSAP1, OGG1, ORMDL2, OS9, OSBPL2, OSM, OXLD1, PABPC4, PABPN1, PACC1, PAICS, PAK4, PANK2, PANK4, PARP3, PAX6, PBX4, PBXIP1, PCCA, PCM1, PCNX1, PCYOX1, PDCD2L, PDE12, PDE4D, PDE7A, PDGFA, PDHB, PDK1, PDLIM7, PDP1, PDS5A, PECR, PELP1, PER1, PEX14, PEX16, PEX5, PFDN6, PFKFB3, PFKM, PFKP, PGD, PGM1, PGM2L1, PHAX, PHF1, PHGDH, PHTF2, PIAS2, PIEZO1, PIGM, PIK3C2A, PIK3CD, PITRM1, PLD2, PLD3, PLEKHA5, PLEKHF2, PLEKHG2, PLEKHG3, PLK4, PLPBP, PLSCR1, PMS1, PMVK, PNKD, PNPT1, PNRC1, POFUT1, POFUT4, POLB, POLDIP2, POLR2A, POLRMT, POM121C, POMGNT1, POMK, POMP, POP4, POU3F3, PPFIBP1, PPIF, PPM1D, PPM1L, PPP1R14B, PPP1R18, PPP2R2B, PPP3CA, PPP4R3B, PPRC1, PPT2, PRC1, PRDX5, PRDX6, PRICKLE1, PRICKLE4, PRKAG2, PRKAR1A, PRKCE, PRKX, PRMT3, PRMT6, PRMT9, PROSER3, PRR3, PRR7, PSMA7, PSMC4, PSME1, PSMF1, PSMG1, PSMG4, PSTK, PTCH1, PTGER4, PTGES2, PTGES3, PTPA, PTPN12, PTPN21, PTPN23, PTPN4, PTPN9, PURA, PUS7, PYCR2, PYCR3, PYGO2, RAB11B, RAB26, RAB27A, RAB2A, RAB2B, RAB3IP, RAB40C, RAB5A, RAB8B, RAB9A, RABEP1, RABGAP1, RABGEF1, RABIF, RAD17, RAD52, RALGPS2, RAPGEF6, RARG, RARS1, RASSF10, RASSF4, RASSF5, RASSF8, RB1, RBAK, RBBP4, RBCK1, RBIS, RBM12B, RBM23, RBM6, RBPJ, RELT, RETREG2, REV1, RFC3, RFK, RFTN1, RGL2, RHEB, RHOBTB1, RHOT2, RIGI, RIMKLB, RIOX2, RLF, RMDN1, RMND1, RMND5A, RNF103, RNF122, RNF125, RNF141, RNF168, RNF181, RNF20, RNF215, RNF40, RNF41, RNF6, RNPC3, ROBO1, ROCK1, RPL18, RPL28, RPL30, RPL39L, RPS10, RPS11, RPS13, RPS16, RPS5, RPS6KA4, RRAGC, RRP7A, RRS1, RSBN1L, RSPO3, RSRP1, RTN4, RUFY2, RUNDC3B, SAAL1, SACM1L, SAMD15, SAMD4A, SAP130, SARAF, SATB2, SCAND3, SCLY, SCN2B, SDHB, SEC24B, SENP1, SERAC1, SESN1, SETD2, SETD5, SF1, SF3B2, SFI1, SFXN4, SH3PXD2A, SHARPIN, SIN3A, SIRAL2, SKA1, SLC12A6, SLC17A5, SLC1A4, SLC1A5, SLC26A6, SLC29A1, SLC2A1, SLC30A1, SLC35B3, SLC35B4, SLC35F2, SLC35F5, SLC38A10, SLC38A9, SLC39A13, SLC39A7, SLC39A9, SLC41A1, SLC43A1, SLC43A2, SLC45A4, SLC4A8, SLC67A2, SMAD7, SMARCAL1, SMARCD1, SMARCD2, SMC4, SMDT1, SMG5, SMPDL3A, SNAPC2, SNAPC3, SND1, SNF8, SNRNP25, SNRNP27, SNRNP48, SNRPB2, SNRPG, SNTG2, SNX11, SNX14, SNX18, SNX27, SOCS1, SORCS2, SOS2, SOX12, SPATA6, SPC24, SPDL1, SPG7, SPHK2, SPRY1, SPRYD3, SPTSSB, SPTY2D1, SRC, SRCIN1, SRGAP1, SRPRA, SS18L2, ST3GAL3, ST6GAL1, ST6GALNAC3, STARD4, STARD7, STAT6, STIL, STIM2, STOM, STX6, SUGCT, SUMF1, SUMF2, SUN1, SYF2, SYNGAP1, SYNRG, TAF11, TAF5, TAPBP, TARBP2, TARS1, TBC1D1, TBC1D15, TBC1D16, TBCA, TBCD, TBCE, TBK1, TBPL1, TCEANC, TCEANC2, TCF4, TEC, TECPR1, TENT4A, TENT5A, TEX261, TEX9, TGFA, TIMM44, TIPRL, TIRAP, TLE6, TM9SF1, TMC6, TMED1, TMEM11, TMEM141, TMEM185B, TMEM191B, TMEM198, TMEM203, TMEM208, TMEM217, TMEM237, TMEM243, TMEM258, TMEM35B, TMEM74, TMEM80, TMEM9B, TNFRSF11B, TNFRSF1B, TNFRSF21, TNK2, TNKS, TNKS2, TOB1, TOM1L2, TOR1A, TOR3A, TP53BP1, TPR, TRABD, TRAF6, TRAM2, TRAPPC1, TRAPPC9, TRIM39, TRIM41, TRIM56, TRIP13, TRMT1, TRMT11, TSNAXIP1, TSPAN3, TSSC4, TTC14, TTC31, TTC4, TTLL4, TTYH2, TUBA1B, TULP3, TUSC2, TWF2, TWIST1, TXNDC5, TXNRD2, TYW3, TYW5, U2AF2, UBE2J1, UBE2N, UBL5, UBN1, UBR2, UBR4, UBTD1, UBXN10, UBXN6, UHRF2, UNC119B, UNG, USO1, USP12, USP14, USP19, USP30, USP36, USP39, USP53, USP8, UTP23, UTP3, VAC14, VARS1, VCAN, VCPKMT, VDAC2, VPS25, VPS26C, VPS33B, VPS45, VPS52, VPS53, WAC, WBP1L, WBP4, WDR1, WDR17, WDR18, WDR19, WDR3, WDR38, WDR43, WDR82, WDR90, WHAMM, WNK1, WRNIP1, WSB1, XKR9, XRRA1, YARS1, YBX3, YIPF3, YLPM1, YME1L1, YTHDC1, YY1AP1, ZBP1, ZBTB12, ZBTB25, ZBTB45, ZBTB47, ZC3H15, ZC3H4, ZCCHC4, ZDHHC24, ZER1, ZFAND2A, ZFP36, ZFP64, ZFYVE16, ZFYVE19, ZKSCAN4, ZMPSTE24, ZMYM1, ZMYM5, ZNF142, ZNF143, ZNF165, ZNF175, ZNF202, ZNF207, ZNF222, ZNF251, ZNF266, ZNF316, ZNF324B, ZNF335, ZNF343, ZNF37A, ZNF410, ZNF487, ZNF528, ZNF546, ZNF566, ZNF682, ZNF687, ZNF688, ZNF703, ZNF747, ZNF792, ZNF805, ZNF852, ZRSR2, ZSCAN31, ZSCAN5A, ZSCAN9, ZSWIM5, ZSWIM8, ZYX, ZZEF1

Column: 12885_2019_5411_MOESM6_ESM.xlsx-Tabelle1-Supplemental_Table_4_List_of_genes_that_were_hypomethylated_after_CX-4945_incubation_FC_0_25_compared_to_controls
Caption: (FC < 0.25). After CX-4945 incubation 54 genes were hypomethylated (Fig. 4a, Additional file **6**)  Table S5. List of genes that were hypomethylated after CX-4945 incubation (FC<0.25) compared to controls. (XLSX 11 kb)
Genes (49): ABT1, ANKRD52, ASNSD1, ASPM, BACH2, BAG6, BICRAL, C8orf88, CBR4, CC2D2B, CEBPZOS, DNM3, DYNC2H1, EPB41L2, FBXO5, H4C13, HIF1A, KRIT1, MFAP3, MMACHC, NAAA, NCR3LG1, NNT, PKIB, PNRC1, PPM1G, PRDX5, PREPL, PRPF18, PTPRZ1, RBM6, RBMXL1, RCC2, RPS6KA2, SF1, SNX13, STIMATE, STK17A, TMEM177, TRIP13, TRMT1L, UBN1, UPP1, VOPP1, WARS2, WDR3, ZCCHC4, ZNF600, ZNF639
